Gene lists read by software from the paper's tables and supplementary files (Rummagene). Names were converted to human gene symbols, whatever the organism studied; row order is not kept.

Genes (8): BMP2 CCL20 CXCL1 CXCL3 CXCL8 IL11 IL6 LIF
Column: jem2053145.nxml--Transcript
Caption: additional cytokines and chemokines induced by IL-17, several of which were confirmed by RT-PCR (**Table I**)  IL-17–induced up-regulation of cytokines and chemokines in SMCsBMP2CCL20CXCL1CXCL3IL-1βIL-6CXCL8IL-11LIF

Paper: PMC2605225
